Paper: PMC6923596
Gene lists read by software from the paper's tables and supplementary files (Rummagene). Names were converted to human gene symbols, whatever the organism studied; row order is not kept.

Column: v1.xml-Table_3B-Gene_Name
Genes (9): RAB34, INTS6, GLO1, TLR2, TGFB1, TCF20, IL2RA, RAB5B, MXD1

Column: v1.xml-Table_5-Probe
Genes (5): MKI67, GLO1, NOP53, TLR2, TGFB1
